Paper: PMC11983507
Gene lists read by software from the paper's tables and supplementary files (Rummagene). Names were converted to human gene symbols, whatever the organism studied; row order is not kept.

Column: fnagi-17-1554398.nxml-Table_2-Genetic_Variant
Genes (6): ABI3 APOE CD33 CR1 PLCG2 TREM2
